Paper: PMC6937212
Gene lists read by software from the paper's tables and supplementary files (Rummagene). Names were converted to human gene symbols, whatever the organism studied; row order is not kept.

Column: 41388_2019_953_MOESM3_ESM.xlsx-HER2_Vs_Ctrl_p_0_05-Name
Caption: pathways of cytokine–receptor interaction, cell adhesion molecules (CAMs) and NOD-like receptor signaling. (Supplementary Table **S2**)  Supplementary Table 2
Genes (2288): THOC6, G6PC3, CSMD3, NEU1, OAF, AAAS, PVR, NIPBL, ABCA2, HMGCS1, MYD88, TRANK1, RNF152, DDR1, POPDC3, VPS26C, HLA-DMB, GCNT2, TRIM21, STT3A, TMEM171, KCNQ3, PRSS12, BCL6, ICAM4, LCN2, KLHDC2, RND3, NELFCD, CXCL8, GBP2, ZMYND8, SLC35G2, NOCT, GFOD2, RALA, TGM2, GBE1, LAMA5, MT-ND5, ATOSB, CMTR2, WARS1, OXSR1, SLC22A5, PSMA3, TGIF2, METTL25B, GPR176, IGF1R, KCNG1, DBNL, MT-CO1, CSGALNACT2, OSTM1, CPA4, OGFR, USP18, DNAJC2, SERPINB7, BTN3A3, COQ10B, WASHC4, KPNA5, DNAJA1, L1CAM, PEX2, KIRREL1, FLNB, FTO, ABAT, FGF5, REC8, MDM2, HSD11B1, SEMA6A, IRF1, CTSC, CYB5R1, GSN, DLL1, SEMA3C, MED20, EEF1B2, PTGIR, TBL1XR1, NCR3LG1, DPP4, FAH, XAF1, TM4SF1, FBN1, UBB, IGSF3, PPID, DCBLD2, EEIG1, EDN1, ABCB10, RORA, PAGR1, CCDC80, PRUNE2, SLC39A14, PTPRK, MRPS27, ATP6V0A4, ZNF827, PCGF5, KMO, FMN1, ITGB3, TP63, RPL12, LGALS3BP, ETFB, CLMP, TNIP1, LMNB1, ZNF337, KTN1, OSCAR, TADA3, FBLN1, YPEL3, PTPN21, CLK3, S100A8, HLA-DRB5, RRP15, BNIP1, PGM1, PSMB8, RPS6KA5, ST6GAL1, CYB5R2, DQX1, PHF11, ASB13, CALHM2, COL22A1, ERLIN2, PIK3C2A, NPC1, SFRP1, ID1, DOCK6, LIX1L, NSMCE1, CBS, FAM13B, LRRFIP2, IFT140, SLC22A4, RNPEP, MAOA, TMBIM1, PLK3, RMC1, CACHD1, NLRC4, MVD, CRLF1, CDC42SE1, CPEB4, SAV1, NGFR, ATP6V1B2, APPL2, MAP3K20, PAQR8, GPR87, PRSS23, CNPY4, DTWD1, MT-ATP6, CROT, PHKA2, ADAMTS12, RPL37A, EGR1, ITGA10, KBTBD6, RAB3GAP1, PLA2G2A, CCDC85B, C5orf46, TLN2, CRYBG3, HMGB2, MT-ND3, PDE2A, DMPK, CADM3, CD9, TRMT5, MMP19, ORMDL2, NXN, HSPA1B, EFEMP1, TFPI2, SYTL1, TOMM6, JDP2, EEA1, AMZ2, COMMD7, PLA2G4E, SLIT2, RIPK2, C1orf21, TRIM5, TLR3, TSPAN14, RAD50, NPW, MCAM, CLGN, OSGIN1, TGFBR2, TAF1D, SERGEF, ZNF107, KCNJ15, BAZ2B, TRPA1, NCS1, RPS8, LTA4H, ARL3, TLR2, ZMYM3, IFRD1, RPL14, B4GALT5, NDRG1, KPLCE, RHOBTB3, PSG5, KREMEN1, IFI30, AKAP12, CALCOCO2, ZMIZ1, TMEM119, IFNLR1, HSD17B2, SYT11, PALLD, TRIM36, SYNM, TANC2, SLC12A4, PAPPA, SAMHD1, APBA1, SERF2, NT5DC2, PNPT1, SESN3, CYFIP1, KLHDC7B, F2R, ROMO1, PAPSS2, ARHGAP1, GM2A, PDE4D, JCAD, SLCO2A1, ITM2C, TFPI, FOXO4, IFT52, APOL4, ZFAND5, ALOX15B, ZSWIM6, PANK3, ATIC, RBBP8, JMJD1C, FLCN, THRB, PPIF, CBY1, SSR2, FLNC, AFF3, STMN3, CUL4B, SAMSN1, IL4I1, STC2, DRAM1, EVA1C, PAPPA2, BTF3, MTAP, SDHAF3, XBP1, ARL4C, P4HA2, NAV3, SRI, GALNT2, ZCCHC2, PARP8, TMC7, GPR161, ZNF721, CHMP5, PSMB10, DDAH1, NR2F1, ZBTB21, NEMF, GBP3, FAT3, RPLP2, HSPB1, ABCC2, DGKG, TENT5A, MMP24OS, RGS2, TJP1, POU2F2, TBC1D9, FIBP, BST2, TXN2, PLPP4, ADRA1D, FBL, AHNAK2, MIPEP, CLCN5, MX2, REPS2, CCDC9B, DNAAF5, TP53INP2, STK16, PLAUR, RUSC2, DDX52, CBR3, DSG2, RPS4X, SPTLC3, ATXN7L3B, PNN, SUOX, AGTR1, COL27A1, ALDH1L2, CMTM3, STOM, SLC22A23, PAN2, FAM107B, IGFBP3, INHBE, DNHD1, MOB3A, FAM180A, TTPAL, C11orf71, PGAP2, GRAMD2B, ABL2, BRWD1, C12orf57, TDRD7, SERPINB2, GPAM, CACYBP, TRIM29, PHLDA2, CXCL3, CXXC5, CHMP2A, SAA2, DKK3, SLC27A3, AUP1, ARHGAP17, IFI6, B3GALT6, RACK1, MYADM, CCND2, NFKB2, CASP4, XPO7, PLCB4, NCBP2AS2, DUSP5, STAC2, VCAN, TMSB10, EFR3B, RPS2, S100A14, MLLT6, HSP90AB1, SYT12, TPR, CADM1, SMC5, EFNB3, AKAP9, THOC5, HS3ST2, IL6ST, CYB5D2, ATP6V1D, KANK2, ITGB1, TMEM98, CTSS, DAAM1, IFIT2, PKP3, CSF3, CALR, PSMA5, NPAS2, NCF2, FOS, HSPA5, S100A16, LDLR, NRIP3, PDCD1LG2, TSPYL2, PNPLA3, ATRX, TP73, SHROOM4, TRIM56, INKA1, MARF1, KIF21B, PABPN1, BDKRB2, DNAJB9, LCE3D, MAFK, SLITRK6, ALDH3A2, TAP1, DDX60, ATP5F1A, MCOLN3, UBR4, RND1, XRN1, MT2A, DGKD, CLIC2, CHD4, GTF2H5, LIG4, NECTIN1, HCLS1, LRRC8E, PTK7, CMTR1, TRAFD1, ZRANB3, EFNB1, MLKL, GJA5, EHF, BABAM2, CDCP1, XRCC5, PTPN13, CASP7, HLA-DOB, FAM234A, ATOH8, MMP28, NTN1, ATXN2L, ATP6V0A1, PTPA, ANKH, EHHADH, MEST, RPL29, RNF220, RIGI, IL12RB1, UTRN, IFI35, ARB2A, LYPD6, H2BC21, RPA3, DAPP1, MACF1, VAMP2, ZNF618, TMEM258, ISG15, SLC35B2, TXNDC17, ENTREP3, CXCL11, SNX2, ZFP90, RAET1G, SERPINB8, KDELR3, RPL28, MAP3K5, CTSL, MTSS1, ARHGEF25, EPS15L1, ATP6V0C, TSHZ2, TTLL11, PIP4K2A, AHSA1, MAFF, NIPA1, GABARAP, SH3RF1, DDAH2, MALT1, CCNI, GGT1, SH3RF3, CHD1, SNUPN, DUSP16, CPPED1, SBF2, STK17B, RAC3, SNAP23, CPE, PPP1R14B, SPP1, GALNT1, SERPINB3, PIGQ, SLC17A5, MELK, TMX4, RPL3, TRIML2, TEX29, ARHGEF2, IVL, CLCN7, DHRS2, IGSF9, ADAMTS1, LARP6, TDO2, TINAGL1, FDPS, SLC31A1, LCE1F, ITGB5, SEC11C, FCRLA, FN1, THTPA, GLB1L, SRXN1, TUFT1, AKT2, PYGL, TOP3B, CDV3, DNAJB6, AP2M1, RPL34, CNN3, SHISAL1, COL1A1, NMI, PLAAT3, IRX4, PSAT1, MYCT1, ALOX5AP, TRAPPC1, GPRC5B, STARD4, PSG4, RPL7A, C2CD2L, APOD, ALPK2, UBD, CCDC66, BACH2, FUS, SELPLG, MICA, MYO5C, NR1D1, BTD, SNRPD2, NIBAN1, SNED1, PAMR1, CISH, S100A10, SCARA3, HLA-E, PPIG, NSDHL, FZD6, KLF5, ACVR1B, LYPLA2, RPS6KA1, ANKRD12, HES4, IL36B, GRIP2, SPATA18, NRCAM, PAQR4, TPRA1, TRAF1, HLA-DRA, SLC30A1, PPM1K, WNT5B, LAMP2, SCG5, HMGCR, ABTB1, LRATD2, CTDSP2, MB21D2, SLC7A2, SOCS2, PBX1, ODC1, TLL1, RPS15A, NEK6, PNP, QPRT, TRIM22, SLC41A2, CD300C, HIBADH, GCC2, TMEM164, RESF1, EXT1, KRT80, SLC39A1, BBS2, HTRA1, BCAT1, EXTL3, ZNF32, ZDHHC18, ANKRD1, SOX7, DARS2, SH3BGRL3, KRT17, ATP6V1E1, RPP25L, SNX17, TNF, TP53INP1, ARHGAP29, PMVK, NALF2, KBTBD8, NAXE, ARID3B, H6PD, KIAA1671, JUP, GPX3, FRMD5, PDCD4, ERGIC3, KCNN4, PSRC1, RPS29, DAB2, AFAP1L1, IFIT5, SPAG1, OXCT1, VLDLR, PHACTR2, RERG, DUSP14, N4BP1, SACS, NOP53, GJB2, BMP1, TRIM16, RMDN1, CLDN1, RSAD2, CHPT1, TLE2, C11orf91, IL1R2, HERC3, CPNE2, DPY19L3, MRPL16, UGCG, NRROS, ROBO4, PANX1, HDAC9, NFIB, CDH2, SLC2A6, AKAP8L, TRIB2, LPIN1, DNTTIP2, CHORDC1, CDCA4, GDF15, KDM1A, STMP1, KIZ, LSM2, PIK3R3, CHMP4A, GPM6B, ARNT, CA11, F2RL1, TMT1A, STIP1, CENPV, TRIB3, EHD2, ERLIN1, LMNB2, CDH3, NUDT12, ANXA5, EVL, PRXL2A, CCDC88A, FICD, ENO2, SPX, PTPN22, HSD17B4, CHI3L1, DERA, IL15RA, GALNT11, TKFC, CAPNS1, CCL2, HPCAL1, HDAC3, FANCF, PFKFB4, MYORG, BATF2, RAB38, SQOR, TIMP1, COL21A1, IL1RN, RELN, SUSD2, FKBP15, NAB2, TLR4, PHGDH, SNAPC1, VAV3, EPSTI1, CFH, FAM131B, RPL27A, PHKB, PANX2, COL5A2, BLTP3A, INPPL1, HYAL2, SYT7, SEC61A2, CAMLG, EDA2R, RALBP1, CXCL9, ENSA, BICRAL, SH3BP5L, SOAT1, NUDCD2, MAPKAPK3, SACK1B, SOD1, USP43, IDI1, SLC38A5, GOLGB1, EMP1, FYB1, LTV1, ZNF76, MTHFD2, ZNF841, NKTR, FRRS1, LCP1, CHML, BTG3, TENM3, GRAMD1B, BTN3A1, SEZ6L2, LUZP1, GJC1, SECTM1, SLC3A2, APOBEC3C, PSME1, BTN2A1, FUCA2, RNF145, TM2D3, RNF125, S1PR3, MRGPRX3, NGF, PCSK9, BRCA2, TARS1, HSPBAP1, PLEKHM1, CCN4, AHCY, CCND1, CLTA, RAB3D, KRT16, CTSF, CALHM5, EHD1, HSPD1, ATP2C1, TRIM11, RPS14, CCDC88C, PDIA4, FAM219A, HLA-A, MAP3K4, RPL32, LRRC37B, POLR2G, POLR2L, DAPK3, CLDN14, ESF1, TRIM25, SIRT3, PGM3, ABHD14B, MT1E, LACC1, BTBD2, GREM1, LATS2, MDFI, PATL2, ALDH3A1, RELB, PARK7, RPS11, PTGES, TIMMDC1, CCNL1, F2RL2, ZC3HAV1, NPM3, DNAJC6, PPP1R11, DNMBP, TMCC3, TAGLN2, ANKRD40, PDZD2, CLK1, ATP8B1, RPL27, CLTB, SERPINA1, PIM1, IL33R, RCN1, DNAJC14, MSX2, LFNG, ITGB8, KRT15, UAP1L1, SYNE1, RANBP2, GLA, ITGA11, MMRN2, FLRT2, MACROH2A2, ARF5, MARVELD1, CD1D, MRPS21, FOXK1, ARHGAP26, VEPH1, SYT1, LAMA3, CENPU, SP140L, FGFBP1, PTPN14, ITGBL1, FNIP1, HDDC2, HOXB9, HCFC1R1, ZNF395, TNFSF14, RABGGTB, CAV2, FASN, RPN2, IDO1, IL7, GALNT14, WDR44, KLHDC3, PEA15, NFAT5, RHOJ, PCDH7, SMARCC2, PITPNM2, SHISA5, SOCS1, RBCK1, DNER, LIPE, FOXL1, PPP1R14C, PARP9, BRI3, PLEKHG3, KCTD5, VPS37A, ATP6V0B, RAB5IF, SLC43A2, MGMT, CXCL10, LAMC1, FKBP5, CCDC82, ITPKC, CACNB3, SYNRG, PRKDC, RIF1, COL18A1, ORAI3, GAD1, PPA2, SLC22A1, ADD3, RNF215, WDR82, CAPG, TMEM51, RRAGC, KLF2, MMP10, FRY, ZNFX1, MPI, MEGF11, ZEB1, DMKN, ZFYVE26, HABP4, EGFL7, AFF1, YARS1, IRS1, NUPR1, H2BC5, EPN2, SLC1A4, FAAP100, DLC1, TAF10, HIP1, TTC14, MAP1LC3B, THBS1, TUBE1, SH2D5, IL33, IFITM3, CSRNP1, RUBCN, EIF5B, HELZ2, ARTN, ARRDC4, RAB3IP, VPS13C, INHBA, RBM41, MXI1, CCDC93, PAFAH1B3, EPHB4, IMPA2, BCL7A, XPC, LRTM3, PROSER1, PHETA2, RWDD2B, CHD2, GNAI1, HELQ, DTX3L, CMPK2, LPAR2, LGALS9, SGSM2, CALM3, FKBP4, GAREM1, MXD3, WWC1, CCDC69, SDE2, C2CD2, TMEM14A, CELSR3, DIXDC1, TNFAIP3, TEAD2, UBE2S, DDOST, UPP1, RPS21, NREP, SNX10, PMM1, SLC16A1, RBBP9, PLP2, SEC22B, ERGIC1, CITED2, CNDP2, GLUL, IQCE, ANKFY1, CUX2, ATP5MC3, GLT8D1, HSPA1A, EFNB2, CERK, NFKBIE, CRIP2, BIN1, PTK2, CDHR1, DAB2IP, BDH1, GEM, CARM1, PRR5L, KCTD4, CIITA, ADAMTS6, EEF1AKMT1, SAMD9, INTS14, COXFA4L3, KCNT2, HERC6, APC, CLMN, PTK2B, CCL5, BLZF1, DLK2, TNFSF15, LAD1, H2AJ, TNNT1, CARD6, PHACTR1, GAA, PSMB9, MFAP5, GET1, CARS1, RXRA, PARP12, HLA-F, TRIM26, CYFIP2, DLG1, GFPT1, RPLP0, ATF7IP, PERP, NPTN, NPR3, HAS3, ROCK2, SLC8A1, FUT8, NFIC, CCSER2, MFSD12, TRPV3, RBBP6, INTS3, FSCN1, AIFM2, ADM, NUSAP1, ASAP1, RPL5, NTN4, PTX3, SLAMF7, RIOK2, VMA22, KLHL21, TPM2, SBDS, TSHZ1, DNAJC12, SPINT1, ZEB2, HERPUD1, ATP6V1G1, GSDME, TXNDC9, BRD3, ITSN2, ZNF622, LAPTM5, ANXA3, FOXO3, SLFN12, NDE1, HLA-B, KRT75, EIF4B, HERC5, ATP6V1H, F3, CLIP1, SORL1, ENTPD5, UFM1, MOSPD3, IL4R, PCMTD2, RTKN, CEP85L, PINLYP, ST6GALNAC6, PI4K2A, ERMP1, UBE2L6, ITPRID2, GPSM2, PTPRZ1, OAS3, RPL13A, ARHGAP23, MAF, MT-CO3, PPFIA4, DMAC1, PRKCA, CAPN2, COL6A3, THRA, POFUT1, RNF6, FIS1, SH3TC2, SMOC1, PAX9, ROM1, TRMT112, ZFC3H1, LRBA, SIN3A, EPHB2, COL4A5, F11R, ARHGEF37, PLXNA1, FRMPD4, MINPP1, MECR, MYC, ADGRG6, TACR2, PTPN12, DOCK9, RSF1, ACVRL1, LPXN, TNC, CPQ, SERPING1, BGN, TAP2, MACROD1, CEP112, LRP11, SALL2, B2M, SUMF2, MRTFB, KCNJ2, SERPINE2, RARG, PDP1, PIP4P1, TBC1D5, CSRNP2, C19orf53, BCAT2, ADIRF, COL4A6, PAK3, ENGASE, MBOAT7, HECW2, ROCK1, JUN, GIMAP2, TNFSF13B, CNN2, PIGM, SLC6A9, PROCR, SPSB1, FAM171B, GSTP1, SUCO, PTMS, SLC6A6, CPS1, SFN, ANKS1B, RPSA, SC5D, EIF2AK1, ACTG2, PLSCR1, NCAM1, SEMA7A, ZBTB38, DSC3, SLC66A1, OXSM, MBTPS1, STRIP2, ME1, DOCK10, KIF20A, AKR1B1, DSCAM, LSS, RPS5, GRIA3, FAAP24, SLFN5, ADAR, H4C8, PRDM1, BAMBI, TREM1, GID8, ZNF274, REPIN1, GNPTAB, TMEM156, CD68, LTBP3, NEDD4, CNTNAP3, MPV17, PTPN9, CAP2, IFT122, MEX3A, PLK2, SDC3, HNRNPA0, SLTM, LIF, CCL20, TBX3, SERPINA3, DHRS3, ABTB2, ZNF740, DEPDC5, NUP37, INHBB, TMEM43, CLMB, FAM114A2, IL1A, IRF7, MSX1, PARD6G, CERS4, RND2, SPINK1, ACACA, INSIG1, DALRD3, ADCY1, MINDY1, NSG1, SNX16, PLD2, GOLGA4, BBS4, NATD1, ABRACL, TRIM38, WDR91, IL1B, RPS12, H2BC12, RPL10A, DNAH11, KCNB1, HS3ST3B1, GADD45B, CENPF, CD163L1, TAPBP, SLC28A3, COL5A3, RFX2, MCTP1, MYH10, THAP11, SLAMF8, ABCA9, WBP4, TNFSF9, TNFRSF14, ASPM, KITLG, SP110, ASL, RPS27L, CDCA3, GPX4, CENPE, KLF4, SH3YL1, PRUNE1, USP21, HMCN1, MARCHF4, TMEM163, COTL1, ANKRD30BL, GNL1, CLCN6, MTHFD1, NEXN, UBAC2, EEPD1, GCLC, MEGF8, POLR1E, TTC3, NLRP3, TLDC2, BAIAP2L1, FAM167B, MTURN, KPTN, ELOVL6, EPHA4, RRM2B, FLOT1, MT-ND6, ANKRD52, GTPBP2, CALML3, MIOS, MT-CYB, RNASE7, KIF13B, CARD10, JAG1, GCA, BTN2A2, MRPL53, CA12, DENND6A, GADD45A, ERVMER34-1, PDE1C, SQSTM1, CHST3, PLXNA3, TMX2, MAP2, JAM3, HAS2, PODXL, SOCS3, COL3A1, BAG3, SERINC5, PIK3R2, COL8A1, GSTA4, TIGAR, NECAP1, FZD4, SYT14, CTDSP1, SEC11A, IL1R1, ASNS, B4GALT2, RSRC2, INPP4B, CD70, RPS25, CABLES1, WDTC1, PLOD2, HSPH1, STAT1, BRD3OS, ABCA12, RHNO1, ERF, HEXB, IFI16, CKAP4, PLPP3, MST1R, LAP3, SHC1, HNRNPD, XXYLT1, DOCK1, ARID4A, SMARCD2, ST6GALNAC2, SLC2A3, SERPINF2, MELTF, TMCO6, LY96, TSPAN31, AKIRIN1, DENND2A, FBF1, CREB3L1, PRKCZ, HSPA9, ABCC3, SLC37A4, CAVIN3, ERBB2, DDX60L, OLFML3, GLRX, TGFB2, SORT1, EMP2, TRIM65, CXCL1, BCAN, CCN1, KIF20B, DST, OSBP2, MX1, CCDC149, FYRD1, PDK2, PDGFC, PPP1R12A, GLG1, PCDHGC3, KRT14, TMED10, AIP, PPP2R2C, COL4A1, TXNRD3, TAB3, BCS1L, SCML1, PCK2, TREM2, STX3, ALOXE3, SMCR8, ARHGEF28, FLOT2, BCAS3, ETV7, THSD1, MGAT4A, IL7R, VAMP1, EXOC4, TGFBI, ACER3, CD151, OSGIN2, STX11, IPO4, ITGB4, SPART, IL18BP, CHGB, GNA14, ECH1, FRAS1, HAUS5, TTLL12, SF3B3, ANKRD26, HMGB3, RIDA, FAM91A1, WDR45B, IFIH1, KDM6B, SMC6, TIMP2, FILIP1, MYEF2, MAP1S, ELAPOR2, KRT34, FXYD5, IL36G, PCDHB16, CREBZF, DOCK8, COX7C, PRCP, C5, SMARCAL1, ZFAND2A, SLC18B1, DNAJB2, LYST, MAPK8IP2, SDHAF4, ADGRF1, GPNMB, OST4, ALPL, NOTUM, CDCA7L, CXCL5, SLC9D1, PLA2G4C, VSNL1, C1orf226, PCBP2, GALNT10, RNF144B, HAUS4, TRIB1, CEACAM1, RPL23, RHPN2, S100A9, FNDC3A, CAPN5, SAMD1, TXNIP, BMP2, MOB3B, CDKN1A, ITGAV, RCAN3, JMJD6, SOWAHC, SMG1, ETV5, LTBP4, TACSTD2, SEMA3A, SLC46A3, CALCRL, ANO1, SASH1, OTUB2, RPL22, CHAC1, DHX58, MICB, DHFR2, HSPA8, PTGER2, C1QTNF1, MAP2K3, ZNF703, PIAS3, SORBS2, S100A2, SUN2, SEMA4B, TGFBR3, EPG5, GLCCI1, SPOCD1, HSPA4L, BZW2, C6orf62, CD274, GALNT15, FAT2, OSBPL5, ADI1, NPPA, CCAR1, LPCAT1, RHOB, H1-10, PPL, TIE1, BEX2, DUSP4, HTR7, RGP1, SEC14L2, LY6E, SESN2, GSTO1, SCNN1G, FBN2, SMURF2, SPATS2L, RTL9, GJA1, OASL, CEP290, PARP14, RPS13, NUAK1, CAT, IMPACT, ANXA1, CCNJL, TMEM40, CXCL2, ANP32E, IFI27, EDEM2, MAPK3, APOL1, SLPI, PLAAT4, PHF20, PTGFRN, NTF4, FOSL1, NRK, QRSL1, IFNGR2, PCDH18, PELI1, TOP1MT, RPL37, OLAH, GAS1, ARRDC3, PLXNB1, GOSR2, KRT18, OAS1, DCBLD1, SAMD9L, NFASC, CHST14, AOPEP, NOTCH3, TASOR2, ZMAT3, VDR, COL5A1, OMA1, CEBPG, IER5, GRB7, TNFAIP2, BOD1L1, EEF1G, AGBL5, IFIT3, MYO1B, KIAA0040, PKN1, MCC, THY1, UNC5C, HFE, RPL4, AREG, TRIM14, PDLIM1, MYEOV, PALS1, CUL9, ALKBH2, HDAC5, SIAE, TMEM237, WSB1, APEX1, RPS20, CLCA2, EXTL2, RNF187, GANAB, APOL2, IFIT1, VAV2, IL15, FARP1, JAG2, LMO7, CYLD, RPLP1, KANK4, C1S, CEMIP, CDK14, SOX17, PPP2R5B, MICU2, DEF6, A4GALT, APOL6, PCBD1, GBP4, SAR1A, KRT8, CHRNB1, PSD3, BNIP3, MEFV, PLAT, APMAP, ERAP2, ORAI2, NCAPD2, CDK18, GLT8D2, COL7A1, CHN1, CBX2, ANKRD11, IARS2, GOLGA7B, SEMA6D, LHFPL2, KIF22, COL16A1, ARHGAP27, ADAMTS9, ARL2, CUL7, MMP2, RTL3, FHL1, APLP2, LARGE2, MYLK, TNIK, ARSI, PHF13, FIG4, PLEKHG2, RYR2, STX12, MME, PSME2, CMKLR2, BID, NT5C, RPS3, SMAD3, C14orf132, ALDH7A1, SEC24A, FOXO1, GLS, IFT46, ELOVL7, FBXO32, PAPSS1, PTHLH, NCKAP5L, IL6, NOL7, ESM1, DDB1, RPS23, DNAH3, TAF13, NRG1, CIRBP, ATRN, MPZL2, ETS1, ASS1, TOMM7, LRRC15, MAGED1, C18orf54, MCL1, TRIM35, ZNF883, RP2, COQ5, AASS, RPL35A, TRIP11, BACE1, SH3PXD2B, TMEM200A, TNFRSF9, ARMCX3, RAB13, RPS18, PWWP2B, CERT1, SUMF1, GBP5, COL4A2, STK40, ITPRIP, IL27RA, TFAP2C, PMAIP1, IER3, SCPEP1, GOT1, ARHGEF39, CCDC28B, DNAJB4, ZFYVE9, NRM, RUNX3, HLA-C, CPED1, EEF1A1, CGREF1, FAP, LRP4, GOLIM4, DYNLT2B, OSBPL3, DOK3, MAFG, PARD3B, FUCA1, NLRC5, MCFD2, MEAF6, PTPRR, ZNF267, GNAS, SLC7A11, STC1, NUDT18, CYB5A, MAP1A, CHID1, SOX9, ATF3, ADGRG2, WDR54, INSR, MBD1, LRATD1, TMEM141, WHAMM, ZNF697, WIPI1, AK5, MCTP2, NNMT, FBXO46, BLCAP, ATP6V0E1, PDGFA, PIK3C2G, OAS2, MT-ATP8, MLLT1, TMEM54, CCNB2, C1GALT1C1, FOXA1, MLLT11, CRY1, GBP1, CHP1, NFIX, VGLL3, FERMT1, DOHH, RCHY1, CCDC8, DYNC1H1, SLC35E2B, FKBP10, MAP1B, CLBA1, STK10, GRB14, CYSTM1, WNT9A, CUX1, TTC7A, UBR3, HECTD4, TAB1, ACOT7, DHCR24, IFITM1, FTL, SLC15A3, CD47, BATF3, NCAPG2, GLE1, SLC43A3, MMP8, PAQR5, PLCXD2, ANGPTL4, SPHK1, MT1X, DYNC2I2, XYLT2, CTSB, APOL3, CDKN2C, SLC25A4, OPHN1, RHEB, EIF2AK2, ATP2A1, SP140, NEDD4L, OPTN, CLNS1A, SP100, SLC16A2, SDC1, ERCC1, SLC25A25, ADM2, CARD11, SERPINB5, ABHD3, CFB, CDKN1B, SPOCK1, EIF5A2, MMP3, LAMTOR2, ARFGEF3, SPRR2D, ZNF37A, PSMD14, EXT2, SULT1B1, SEMA4D, TRPS1, FST, ACSL5, SSRP1, C12orf75, CYTH3, AP5Z1, FGFR1OP2, TFCP2L1, FADS2, CELSR2, TMEM255B, DSG3, ADCY7, POSTN, HNRNPF, TUBA1A, ATP5MC2, DNAJB1, ID3, IFNGR1, ALAS1, MAN1B1, FOLR3, AKR1C2, P2RY2, NUCKS1, BTN3A2, MRPL24, ATP6V0D2, HSPG2, VAMP8, SERPINB4, MGLL, HLA-DPA1, NEO1, TNS4, WNT7B, TIMP3, PPDPF, MRC2, IFI44L, MORN2, TRIM47, SSH3, IFI44, CD109, PYGB, RTN4RL1, GFPT2, RPS6, ABCA1, TYRO3, LMBR1, ARHGDIB, TNFSF10, CASP8AP2, SLC2A4RG, ALKBH6, HCCS, LGALS3, PPP3CC, GPR153, ZNF668, H2AC6, TUBAL3, PGGHG, GRHL3, MT-CO2, GLIS1, TRNAU1AP, BIRC3, CYP2U1, PEX6, CYP39A1, THEMIS2, RRAS, ATF5, ADAMTS14, RPS16, TOX2, SECISBP2L, FXR2, PATL1, YRDC, BLTP1, KIAA0319L, SH3BGR, BCKDK, ICAM1, PYCARD, TBX18, NFE2L3, PLEKHF1, CDC42EP3, PCBP3, UNC93B1, EML3, ERAP1, ING3, HSP90AA1, PCYOX1L, NBEA, ALDH1A3, SIRAL1, SNRNP25, KPRP, SYNE2, SHROOM2, XDH, HLA-G, COL17A1, PTPN6, PRKACA, OGT, IRF9, AMPH, PTGFR, IMPDH2, RPL31, PPP1R15A, TPBG, MEGF6, TPP1, PSEN2, IGFBP6, NLGN2, SND1, RHOBTB2, ALDH6A1, IL32, GJB3, UBA7, MPP4, ZNF503, RAN, IL6R, RPS9, SLC8B1, CSF2, LTBP1, CYP1A1, ZHX3, PRRG4, C6orf120, S100A13, NABP1, MMP1, GATD3, LAMC2, OLFML2A, PARP10, SULF1, PC, THBS3, PID1, SRRM3, AOX1, CLU, CBLB, TXNRD1, DGCR2, MBLAC2, ALDOC, ISG20, LAMA4, PLEKHB2, ABI3BP, VPS13A, DDR2, FDFT1, SAP30BP, LAMB1, KCTD1, STAT2, DCLRE1B, CDH13, APOE, MICOS13, ADGRF5, ARSJ, FTH1, LRIG3, P4HA3, ASIC1, ERMAP, GPR68, RAB11FIP2, HSPB8, ATP2B1, KSR1, CELSR1, RPL10, VIPR1, BDP1, COPG2, JAZF1, CLIP4, CASP14, IL24, IDH1, TPT1, ZBTB16, TTI1, ABCA6, TNIP3, LTBP2, TNFRSF10D, FNIP2, SHFL, WLS, UBQLN1, HLA-DRB1, DUSP3, IRF6, ZNF385A, PIGT, FBXO4, HADHB, STN1, POP5, BICDL1, PTPRS, IVNS1ABP, SCNN1A, MEF2D, CPNE7, WWC2, AFF4, DCP1A, LAMP3, ENC1, MANEAL, ANTXR2, CD74, NT5E, PLEK2, AIG1, RPL18, BEX3, NFYA, RNASE4, KIF5B, DDIT3, PTPRU, ANGPT4, PPT1, FGF1, ATRAID, AEN, EIF3L, GAS6, ATP10A, RTP4, OLFM2, EMC7, VPS52, HMOX1, FIBCD1, AMPD3, PLA2R1, PML, PARP6, NIPSNAP1

Column: 41388_2019_953_MOESM3_ESM.xlsx-HER2_up-regulons-Gene_Name
Caption: pathways of cytokine–receptor interaction, cell adhesion molecules (CAMs) and NOD-like receptor signaling. (Supplementary Table **S2**)  Supplementary Table 2
Genes (1221): VGLL3, GFPT2, HSPB1, CXCL2, CDV3, CXCL9, RELB, RTP4, LRRC15, ISG20, CMKLR2, RRP15, LAP3, FDFT1, CSRNP1, ANXA5, PSMB10, CCDC9B, NRG1, SUCO, JMJD1C, DUSP3, ACSL5, IL6, IFI16, PLEKHB2, FXYD5, RND1, TAB3, TBX3, MX2, ACVRL1, PNPT1, NCF2, APBA1, IL33R, UBQLN1, SOAT1, BTN2A2, XAF1, SACS, IL12RB1, ZNF697, SERPINB8, TMEM255B, ASNS, LRRFIP2, NIPA1, CENPE, TLR2, C6orf62, GLA, PCDH7, BRWD1, AGTR1, ARFGEF3, ZDHHC18, NFE2L3, RSF1, TLR3, ATP10A, PROSER1, CPED1, FXR2, TNF, SAMD9, SH3PXD2B, SELPLG, WARS1, PPP1R15A, ANXA3, CFH, NDRG1, GBE1, CCDC88A, HLA-B, ARHGDIB, LCN2, ARHGAP29, TIGAR, RGS2, SLC7A11, CYLD, IDO1, HSPD1, CDC42EP3, BAMBI, OSGIN1, RCN1, DNHD1, CDCP1, C1orf226, ITGB3, DDX52, GBP5, IL6R, NOCT, MVD, PTPN12, CYB5R1, PDE1C, SRXN1, MYEF2, IFRD1, NMI, ABTB2, SERPINB4, PTPRK, GGT1, HERC5, SNAP23, ZNF503, CENPF, DST, ZCCHC2, FMN1, PLA2G4C, TNFSF13B, NRK, UAP1L1, APOL2, NKTR, ASAP1, EHD1, ZNF274, TAF13, HECTD4, TIMP3, PNPLA3, MEF2D, NBEA, TSPYL2, SULT1B1, OSTM1, UBA7, AIFM2, H4C8, ARHGEF2, CYTH3, CAPN5, CCDC82, KDM6B, ZNF107, USP18, ARMCX3, FYB1, HLA-F, PCK2, FAM219A, RORA, ATP8B1, PPP1R12A, SHFL, ZFAND5, TMX2, ADRA1D, CDK18, ISG15, ERAP2, REPIN1, ZNF37A, CSF2, TRAFD1, CMTR1, HSPA9, ATP2B1, CXCL5, ACACA, TAP2, SAMD9L, RBCK1, LTV1, IL4I1, SPHK1, BST2, IFI27, BLTP3A, PPM1K, NRROS, QRSL1, GLRX, KCNJ2, PTPRR, FCRLA, TNFAIP2, NEU1, ATP6V0A1, PTX3, KCNJ15, GAD1, DDR2, DSCAM, KRT34, HSPA4L, MAP2, OSGIN2, PSAT1, LAMP3, AASS, C12orf75, NRIP3, OGT, DGKD, SEC22B, UBR4, IFIH1, SPP1, ATP6V0E1, ENC1, ENGASE, TRIM38, ARHGEF28, MACF1, ROCK1, CPNE7, ATP6V1E1, GOT1, GBP2, CHD2, RHEB, PSMD14, PLCXD2, TRIM25, DHX58, ARID4A, FRAS1, UBE2S, IFI44L, DUSP5, SH3RF3, DAPP1, INPPL1, KTN1, PCBD1, ATP6V1H, KPRP, GOLGA4, SNX16, MAFK, CTSS, DCP1A, DLG1, GSTO1, PTGIR, PSMA5, NTN4, PLEKHF1, RMC1, CPEB4, ARHGAP27, RHOJ, PIK3R3, NATD1, MPP4, SCG5, IDH1, OAS1, SEC24A, BMP1, FRMD5, SMURF2, OASL, DNAJB6, BNIP3, GPNMB, PSMB8, SOD1, H2BC12, ATP6V1D, HPCAL1, FOSL1, TNFRSF9, CLIC2, FKBP4, NTN1, UBR3, IL1A, TNFRSF14, WDR45B, FADS2, LMO7, OPTN, TMEM119, SLC25A25, DOCK8, MSX1, ALPK2, PHLDA2, FDPS, VAMP1, LAMA3, LY6E, TIMP2, CDC42SE1, KLF4, TRIM26, PARD3B, HDAC9, EMP1, FAM91A1, GADD45A, RESF1, ALOX5AP, ROBO4, PKN1, IL15RA, YRDC, IDI1, GCA, KCTD5, MDM2, RIPK2, KPLCE, IRX4, ANO1, STIP1, FNIP2, CAP2, PARP9, FNDC3A, CSRNP2, NALF2, PML, PCSK9, HSP90AB1, XRN1, POU2F2, FLNC, APOL1, TRIM21, FOXA1, TP53INP2, CSF3, PARP8, CALCOCO2, INHBE, CLTA, NGF, B2M, VPS26C, NPC1, CD300C, ATRX, WWC2, CRY1, CLCN7, SOWAHC, GBP1, H2BC5, FAM180A, CLGN, FAM167B, GOLGB1, BTN3A3, CENPU, CCDC149, SLC22A5, HSPA8, AK5, THY1, DYNC1H1, CSGALNACT2, PRUNE2, CREB3L1, HSPA5, CISH, IFIT1, IER5, STX12, FICD, DHCR24, CYP2U1, DGKG, SLC31A1, TMCC3, TNFSF9, SAP30BP, N4BP1, ANKRD1, CLIP4, C2CD2L, PAPSS2, CALR, PELI1, DOK3, PCGF5, MAP1LC3B, CYFIP2, VIPR1, IFIT5, MYO1B, MGLL, TMEM200A, TRIB1, BIRC3, IL36B, MAF, TEX29, KSR1, ADCY7, CHST3, KIF5B, APOL6, DAB2, GCC2, CLDN1, MLLT11, ZBTB38, PHF11, ELOVL6, SHISA5, RANBP2, ME1, CD70, HFE, OLAH, RAB11FIP2, NEDD4, PLAAT3, SNX10, SLC43A3, TMBIM1, CCDC66, CXCL10, NEDD4L, PATL2, SLC2A3, PPIG, KRT80, TARS1, KLHDC7B, BIN1, SESN2, ARHGAP17, CASP4, ADGRF5, EPSTI1, TTC7A, IGFBP3, INSIG1, SEMA4D, ALKBH6, SOX9, CARS1, NREP, DENND2A, REC8, C2CD2, IL1B, HERC6, RNF145, RAB3GAP1, ZNF827, STAT2, HLA-DRB5, THBS1, RTL9, RIF1, SORBS2, FBXO32, TUBE1, SAV1, ZC3HAV1, IFI44, CCNJL, SYNM, PLK2, ADAMTS14, MT-ND6, HERPUD1, SPOCD1, PRR5L, FILIP1, TRIML2, NR1D1, SMOC1, SH3TC2, SOCS1, IFIT2, PSMB9, DPP4, CHD1, WHAMM, MMP1, IFI35, SMCR8, PLAUR, KCTD4, HLA-DPA1, ALPL, CYSTM1, HMOX1, ZSWIM6, STX3, CAVIN3, SCML1, IL7, SASH1, ZNF622, CLU, SYNE2, PLEKHM1, EEIG1, MAP1B, H2BC21, FAP, SORT1, NABP1, NCKAP5L, ZNF841, TRIM36, ABRACL, KIF21B, CCSER2, SAMHD1, TPR, NEXN, SERPINB3, SPX, MCFD2, RNF6, TIE1, SNX2, ANGPT4, BEX2, ELOVL7, CXCL11, ADM2, ATF7IP, IL36G, TRIB3, WDR44, ABCC2, MB21D2, RPS27L, GIMAP2, DUSP14, SLC35G2, TRPV3, ABAT, CENPV, ARHGAP23, RAB5IF, OPHN1, ANKFY1, C1S, PPP2R2C, MEFV, HABP4, FNIP1, EIF5B, GJA5, CBR3, PPP2R5B, FARP1, DNAJB1, HECW2, RIGI, CSMD3, SH3RF1, SYNE1, AFF3, CYB5R2, SLC8B1, RBM41, TM4SF1, AKAP12, CD47, CERS4, FOLR3, NPPA, ETV5, NSDHL, MMP8, SLC41A2, MYEOV, BOD1L1, GLT8D2, ENO2, INPP4B, VDR, CCL2, SP140, PHACTR2, AREG, CMPK2, ADAR, TDO2, HSP90AA1, STK10, FLNB, EIF2AK2, ZNF618, KIF20B, DNAH11, LIG4, IER3, MELTF, SLC17A5, MAP1S, DNAJB4, HEXB, CD74, FRY, TMEM98, CHML, ABL2, DMPK, ANKRD40, UBD, MCTP1, FIBCD1, LRRC37B, LPXN, LPCAT1, TMEM51, DLC1, SAR1A, UFM1, CTSB, TRIM14, DOCK10, EPG5, ABCA12, B4GALT5, ACTG2, TASOR2, FLCN, CARD11, GFPT1, RSRC2, ERBB2, UBB, APOL4, CCNL1, KCNG1, HSPA1B, LPIN1, EEA1, AEN, STC2, LACC1, KBTBD8, PSME1, APC, BATF2, EFR3B, ZNFX1, CBLB, NLRC5, PARP14, L1CAM, OGFR, CASP7, HCLS1, ANKRD11, MAP1A, GADD45B, KITLG, IFIT3, FST, PIP4K2A, OSBP2, PATL1, CERT1, TLDC2, DNAH3, HSPBAP1, AKIRIN1, CADM1, CRYBG3, NUAK1, ZNF267, OTUB2, ARTN, FIG4, HOXB9, MARCHF4, TRIM56, ADCY1, PINLYP, SLC22A4, HERC3, FAM13B, SLCO2A1, PODXL, SECTM1, IL1RN, MMP3, MGAT4A, LCE1F, PPP3CC, AMPD3, XDH, ZNF721, PSG4, NFKBIE, ATF3, HELZ2, SERPINE2, IQCE, LYPD6, CHMP5, THEMIS2, PIK3C2A, SMC5, SLFN12, MICU2, ICAM4, ADAMTS1, KLF2, KRT75, FASN, CTSL, CYP1A1, EPS15L1, TOP3B, FZD4, SOCS2, SLC66A1, IL18BP, SMC6, TXNRD1, ITPRIP, INHBA, IRF9, CMTR2, ANTXR2, DDX60L, CEP290, ING3, RCHY1, RUNX3, VEPH1, COQ10B, MBOAT7, LDLR, SECISBP2L, RUBCN, CCND1, PVR, WIPI1, EEPD1, SLFN5, IL6ST, TMEM40, NCAM1, TXNDC9, ALOXE3, WNT5B, DUSP4, SEMA3A, CXCL3, SLC12A4, SOX17, APOL3, RYR2, NEMF, GRAMD1B, SP140L, TTC14, PLK3, FRMPD4, SEC61A2, LYST, CDKN1A, UNC93B1, STC1, RUSC2, C11orf91, PRDM1, NIPBL, TRIM16, AUP1, MALT1, BAG3, TLR4, CHPT1, SNAPC1, OAS3, BTN3A2, ATP6V0B, BCAN, VAMP2, SYT14, SPART, NFKB2, GLS, SPATS2L, KIF13B, MX1, CLCN6, TAP1, TSPAN14, SLC2A6, GTPBP2, DOHH, PDZD2, OSCAR, IFI6, PLOD2, FGF5, SDE2, PI4K2A, HSPH1, BNIP1, TMEM54, PDP1, GCNT2, TGM2, CALHM5, TAPBP, STAT1, COL27A1, RP2, WASHC4, PLAAT4, F3, KCNT2, OAF, ARRDC4, CEACAM1, STARD4, NCR3LG1, MFSD12, TRIM11, COMMD7, VCAN, SLC28A3, CHAC1, TACR2, SPSB1, EPHA4, NFAT5, GPX3, ERAP1, CLK1, QPRT, MICA, KMO, ALDH1L2, TP53INP1, SH3BP5L, ESM1, PSEN2, MAPKAPK3, FUCA2, TRAF1, DDIT3, AKAP9, LGALS3BP, SLAMF8, GBP4, CLIP1, STRIP2, ANKRD12, COXFA4L3, ALAS1, BTG3, FYRD1, TBC1D9, PHGDH, PIGQ, ANKRD52, BTN2A1, RND3, TNFSF15, MTHFD2, SERPINB2, TAF1D, SPRR2D, NLRP3, TJP1, ATP6V0C, ROCK2, SH2D5, CPQ, BDP1, CACYBP, SLC8A1, PPID, AFAP1L1, SP100, PABPN1, ADAMTS9, ATF5, BRCA2, MYO5C, RSAD2, CHORDC1, TNFSF14, CCDC85B, IRF7, HLA-G, HLA-DOB, NRCAM, VPS13A, KLHL21, HMGCR, PLSCR1, AP5Z1, LRATD1, GEM, RRM2B, ATP2A1, EGFL7, SIRAL1, DDAH1, MICB, LRATD2, WSB1, CLDN14, VSNL1, UGCG, PNN, MAFG, DCBLD2, ABHD3, DNAJB2, DHRS2, RALA, CCL20, TNIK, PRRG4, DDX60, CCDC93, ARID3B, PIP4P1, IFI30, HLA-DRB1, OAS2, PANX2, LRTM3, FGFR1OP2, SERPING1, SQSTM1, YARS1, TFAP2C, GBP3, WWC1, AHNAK2, STX11, TNC, WBP4, MAPK8IP2, GOLGA7B, MAFF, ADM, TMEM171, SLIT2, AKAP8L, FAM107B, CEP112, FBN2, ATP2C1, SLC30A1, ARHGEF37, XBP1, EDA2R, IRF1, POSTN, DOCK9, LRRC8E, SPATA18, RABGGTB, SLC46A3, SMG1, P4HA2, IL15, LCP1, TINAGL1, TRIM22, MCOLN3, ANXA1, HLA-DMB, ASPM, CXCL1, BLZF1, ESF1, ACER3, NECAP1, KCNQ3, FAM171B, TUFT1, CCN1, ZEB1, TBX18, RAB3IP, CHRNB1, NIBAN1, SYNRG, BID, C1QTNF1, KRT18, UTRN, CNN3, PLA2G4E, IFITM1, PSG5, DNAJA1, IL24, CD163L1, HLA-E, PEA15, HSPA1A, TMEM156, OSBPL3, BTN3A1, MSX2, EIF5A2, SLC16A2, THRB, ATP6V0D2, SP110, OXSR1, DAPK3, ZFC3H1, CREBZF, MAP2K3, DNAJC6, CASP8AP2, LARP6, CCAR1, ABCA1, SPAG1, ZFYVE26, RNASE7, NPAS2, TENT5A, ZEB2, IL32, HES4, KANK4, COL21A1, PMAIP1, SYT1, CNDP2, MLKL, LGALS9, BCAT1, PARP6, HSPB8, SLC15A3, TLN2, PTPN21, GPRC5B, PALS1, KPNA5, COL5A3, CALCRL, CAPN2, GOSR2, PANK3, CYB5A, HLA-DRA, MME, ADAMTS12, SH3BGR, TNFAIP3, LATS2, SLC6A9, CHN1, TRANK1, SERPINB7, MYCT1, ETV7, WNT9A, PFKFB4, DNMBP, EMC7, SLC6A6, CDH2, OLFML3, IFITM3, ZFAND2A, RTL3, KRT8, RIOK2, RHPN2, CCDC80, STK40, FOXO3, NUPR1, SLC22A1, PHACTR1, NLRC4, ATOSB, UBE2L6, H2AC6, PLPP3, RAD50, TNIP3, EDN1, HLA-C, BATF3, TRIM5, MT-ND5, PSME2, VPS13C, PLPP4, ATP6V0A4, PLCB4, ATP6V1B2, PDE2A, MYD88, PANX1, PGM3, CLK3, ICAM1, PNP, TXNIP, CIITA, CXCL8, XPC, SYT7, MMP19, NAV3, LIPE, JDP2, PPFIA4, JMJD6, SLC25A4, AFF1, ITSN2, ATXN2L, SLC38A5, CBS, DNAJC2, ACOT7, IL1R1, SEMA7A, RRAGC, JUN, TPP1, LY96, TDRD7, AKR1B1, ETS1, LHFPL2, HELQ, WLS, TRIP11, SLC3A2, CCND2, HCCS, DRAM1, LCE3D, BAZ2B, CEBPG, FTL, ZNF668, HS3ST2, FKBP15, AHSA1, PSMA3, NT5E, SC5D, RELN, SLC39A14, PAPPA2, CEP85L, CLTB, PPIF, GRAMD2B, HAS2, CPPED1, SPINK1, PDCD1LG2, PARP10, TNIP1, ARL4C, HMGB3, FGF1, NFASC, COL8A1, LSS, VPS37A, CD274, SBDS, PWWP2B, VLDLR, DNAJB9, MFAP5, FTH1, SEC11C, MBD1, SLAMF7, GDF15, NOL7, GPR176, GRIP2, RBBP6, POPDC3, MMP10, ZNF703, ATP6V1G1, ITPRID2, ZBTB21, SLTM, IL7R, CARD6, UPP1, ANKRD26, DNTTIP2, SLC1A4, TPRA1, BLTP1, ADAMTS6, PRSS23, ARHGAP26, CCL5, HLA-A, DTX3L, ABI3BP, HMGCS1, CLCN5, CITED2, PARP12, BRI3, AFF4, PAPPA
